Paper: PMC11578161
Source: Rummagene, which extracts columns of genes from supplementary tables. Genes are given as human symbols even where the study used another organism, and not in the table's order.

Column: iovs-65-13-33_s001.pdf-2-Name
Genes (6): GAPDH, LOXL2, LOXL3, LOX, LOXL1, LOXL4
